Paper: PMC10730526
Gene lists read by software from the paper's tables and supplementary files (Rummagene). Names were converted to human gene symbols, whatever the organism studied; row order is not kept.

Column: 41598_2023_Article_49715.nxml--DEGs
Caption: of DNA recombination, hemoglobin biosynthetic process, and plasminogen activation from GO biological process (Table **5**)  Shows top significantly enriched GO:BP involving the identified DEGs for T2DM vs. BC comparisonHBD, HBG2, HBG1CDKN2DALYREFALAS2PGK1THRAP3UBE2MNGDN
Genes (7): THRAP3, NGDN, ALAS2, CDKN2D, UBE2M, PGK1, ALYREF
